Source: Rummagene, which extracts columns of genes from supplementary tables. Genes are given as human symbols even where the study used another organism, and not in the table's order.

Genes (5): IL18, IL6, TNF, MT-CO1, IL1B
Column: ijms-24-02272.nxml--Inflammatory_Mediator
Caption: functional and morphological changes in the neighboring astrocytes, eliciting an astroglial response (Figure 2; **Table 3**)  Glial inflammatory mediators associated with Alzheimer’s diseaseTNFAIL1BIL6IL18COX1NO

Paper: PMC9917383
